Paper: PMC3896676
Gene lists read by software from the paper's tables and supplementary files (Rummagene). Names were converted to human gene symbols, whatever the organism studied; row order is not kept.

Column: 1742-2094-11-5.nxml--Unnamed_0
Caption: We have found significantly higher levels of OPRK**1**  The mRNA levels of opioid genes and macrophage/microglia markers in two brain regions in HIV- and HIV+ subjectsGeneOPRK1PDYNOPRM1CD68CD163
Genes (5): CD68, OPRK1, PDYN, OPRM1, CD163
